Gene lists read by software from the paper's tables and supplementary files (Rummagene). Names were converted to human gene symbols, whatever the organism studied; row order is not kept.

Genes (9): BDNF, DRD1, DRD2, DRD3, INS, MAOB, NOS3, SLC18A2, SLC6A3
Column: 41537_2025_Article_618.nxml-Table_5-NO

Genes (5): DRD1, DRD3, MAOB, SLC18A2, SLC6A3
Column: 41537_2025_Article_618.nxml-Table_6-Ligand

Genes (5): DRD1, DRD2, MAOB, SLC18A2, SLC6A3
Column: 41537_2025_Article_618.nxml-Table_6-Ligand_1

Paper: PMC12019491
